Paper: PMC12858706
Gene lists read by software from the paper's tables and supplementary files (Rummagene). Names were converted to human gene symbols, whatever the organism studied; row order is not kept.

Column: 12672_2025_4343_MOESM1_ESM.xlsx-Tab_S1-Unnamed_2
Genes (1254): AAMP, ABCB1, ABCC2, ABCG2, ABL1, ACADS, ACE, ACE2, ACHE, ACKR2, ACP1, ACSM3, ACTA2, ACTR3B, ADA, ADA2, ADAD1, ADAM17, ADAR, ADCY10, ADCYAP1, ADH1C, ADIPOQ, ADORA2A, ADRA2A, AGER, AGO2, AGPAT1, AGR2, AGT, AHR, AICDA, AIRE, AKT1, ALB, ALDH1A1, ALDH2, ALDOB, ALOX12, ALOX15, ALOX5, AMACR, AMER1, AMIGO3, ANGPT1, ANGPT2, ANGPTL4, ANXA1, ANXA5, AOC1, AOPEP, AP3B1, APC, APEH, APEX1, APOA1, APOA4, APOB, APOE, APOH, AQP8, AREG, ARG1, ARID1A, ARPC2, ATF2, ATF4, ATF6, ATF6B, ATG16L1, ATG5, ATM, ATP12A, ATP4A, ATP6V1G2, ATRIP, AURKA, AXIN2, B2M, BACH2, BANK1, BAX, BBC3, BCL10, BCL2, BCL2L1, BCL2L11, BCL3, BDKRB2, BGLAP, BIRC2, BIRC3, BIRC5, BLACAT1, BLK, BLM, BLOC1S6, BLTP1, BMP6, BPI, BRAF, BRCA1, BRCA2, BRF1, BRINP3, BRIP1, BSG, BSN, BTG1, BTG2, BTK, BTNL2, BUB1, BUB1B, C10orf143, C11orf65, C1R, C1S, C1orf141, C3, C4A, C4B, C4orf54, CA2, CACNA2D1, CALB2, CALCA, CALHM6, CALM3, CALR, CAMP, CARD11, CARD6, CARD8, CARD9, CARMIL2, CASP1, CASP10, CASP3, CASP8, CASP9, CASR, CAT, CAV1, CAVIN1, CBL, CBS, CCHCR1, CCK, CCKBR, CCL11, CCL17, CCL2, CCL20, CCL21, CCL24, CCL25, CCL26, CCL3, CCL4, CCL5, CCL7, CCN1, CCN2, CCN4, CCNA2, CCND1, CCNY, CCR1, CCR2, CCR3, CCR5, CCR6, CCR9, CCRL2, CCT5, CD14, CD163, CD19, CD1A, CD2, CD209, CD24, CD27, CD274, CD28, CD34, CD36, CD4, CD40, CD40LG, CD44, CD46, CD55, CD59, CD69, CD79A, CD80, CD83, CD86, CD8A, CDC42, CDH1, CDH3, CDK2, CDK4, CDKAL1, CDKN1A, CDKN1B, CDKN2A, CDKN2B, CDX2, CEACAM5, CEACAM6, CEBPB, CEP43, CEP72, CFAP126, CFB, CFLAR, CFTR, CHAT, CHD4, CHEK2, CHGA, CHI3L1, CHUK, CIITA, CLDN1, CLDN18, CLDN2, CLDN3, CLDN4, CLDN7, CLDN8, CLEC7A, CLIC1, CLU, CNR1, COG6, COL13A1, COL17A1, COL1A1, COL3A1, COL7A1, CORO1A, COX5A, CP, CPXM2, CR2, CREB1, CREBBP, CREM, CRH, CRHR1, CRHR2, CRIPTO, CRP, CSF1, CSF2, CSF3, CSN1S1, CTLA4, CTNNA1, CTNNB1, CTSB, CTSD, CTSG, CTTN, CX3CR1, CXCL1, CXCL10, CXCL12, CXCL2, CXCL3, CXCL5, CXCL6, CXCL8, CXCL9, CXCR1, CXCR2, CXCR3, CXCR4, CYBA, CYBB, CYBC1, CYCS, CYLD, CYP1A1, CYP1A2, CYP1B1, CYP21A2, CYP24A1, CYP27B1, CYP2C19, CYP2C9, CYP2D6, CYP3A4, CYP3A5, DAB2, DAP, DAPK1, DCC, DCLRE1B, DCLRE1C, DDC, DDR1, DDX39B, DEFA5, DEFB1, DEFB103B, DEFB104A, DEFB4A, DES, DHFR, DKC1, DLC1, DLD, DLG5, DMBT1, DMD, DNAH8, DNASE1, DNMT1, DNMT3B, DOCK2, DOCK8, DPEP1, DPP4, DPYD, DSG1, DSG3, DSP, DST, DUOX2, DUOXA2, E2F4, EBI3, ECM1, EDN1, EGF, EGFL8, EGFR, EGR1, EHMT2, EIF2AK3, EIF2S1, ELANE, ELAVL1, ELF4, ELP1, EMSY, ENG, ENO1, ENO2, ENTPD1, ENTR1, EP300, EPCAM, EPHB4, EPHX1, EPN3, EPO, EPX, ERAP1, ERAP2, ERBB2, ERBB4, ERCC1, ERN1, ESR1, ESR2, ETS1, ETS2, EWSR1, EXOC3, EZH2, F12, F13A1, F2, F2R, F2RL1, F3, F5, FABP2, FADD, FANCC, FANCE, FANCI, FAS, FASLG, FASN, FBXW7, FCAR, FCGR2A, FCGR2B, FCGR2C, FCGR3A, FCGR3B, FERMT1, FGF10, FGF19, FGF2, FGF20, FGF7, FGFR2, FGFR3, FHIT, FIP1L1, FKBP15, FKBP5, FLCN, FLG, FLI1, FLOT1, FLT1, FMNL2, FN1, FNDC4, FOS, FOSL1, FOXF1, FOXO1, FOXO3, FOXP3, FPR1, FRG2C, FUT2, FUT3, FYN, FZD3, G6PC3, G6PD, GAL, GALNT12, GAPDH, GART, GAST, GATA3, GATD3, GBA1, GCG, GCKR, GDF15, GGT1, GHRL, GJB6, GLP2R, GMPPB, GNA12, GNAS, GOT1, GP2, GPANK1, GPBAR1, GPD2, GPR12, GPR35, GPR65, GPSM3, GPT, GPT2, GPX1, GPX2, GRB2, GREM1, GRP, GSDMB, GSR, GSTM1, GSTP1, GSTT1, GTF2H4, GTF2I, GUCY2C, GUSB, GZMA, GZMB, H2AX, HAMP, HAVCR2, HBB, HBEGF, HDAC9, HDGF, HERC2, HFE, HGF, HIF1A, HIPK2, HLA-A, HLA-B, HLA-C, HLA-DMA, HLA-DMB, HLA-DPA1, HLA-DPB1, HLA-DQA1, HLA-DQA2, HLA-DQB1, HLA-DQB2, HLA-DRA, HLA-DRB1, HLA-DRB5, HLA-E, HLA-G, HMGA1, HMGB1, HMGB2, HMOX1, HNF4A, HNMT, HOXA13, HP, HPGD, HPRT1, HPS1, HPS3, HPS4, HPSE, HRAS, HRH2, HSD11B1, HSD11B2, HSF2, HSP90AA1, HSP90B1, HSPA1A, HSPA1B, HSPA1L, HSPA2, HSPA4, HSPA5, HSPA6, HSPA8, HSPB1, HSPD1, HSPG2, HTR3A, HTR4, ICAM1, ICAM2, ICAM3, ICOS, ICOSLG, IDH1, IDH2, IDO1, IER3, IFIH1, IFITM3, IFNA1, IFNA2, IFNAR1, IFNAR2-IL10RB, IFNB1, IFNG, IFNGR1, IFNGR2, IGF1, IGF1R, IGF2, IKBKB, IKBKG, IKZF1, IKZF3, IL10, IL10RA, IL10RB, IL11, IL12A, IL12B, IL12RB1, IL12RB2, IL13, IL15, IL15RA, IL16, IL17A, IL17F, IL17RA, IL17REL, IL18, IL18BP, IL18R1, IL18RAP, IL19, IL1A, IL1B, IL1R1, IL1R2, IL1RAP, IL1RAPL2, IL1RN, IL2, IL20, IL21, IL22, IL23A, IL23R, IL24, IL25, IL26, IL27, IL2RA, IL2RB, IL2RG, IL3, IL33, IL33R, IL36R, IL37, IL38, IL4, IL4R, IL5, IL6, IL6R, IL6ST, IL7, IL7R, IL9, INAVA, ING1, INPP5D, INPP5E, INS, INS-IGF2, INSL4, INSL5, INSL6, IP6K1, IP6K2, IQANK1, IRAK1, IRF1, IRF5, IRF8, IRGM, ISG15, ITGA4, ITGA5, ITGA6, ITGAE, ITGAL, ITGAM, ITGAX, ITGB1, ITGB2, ITGB4, ITIH4, ITLN1, ITLN2, ITPA, JAK1, JAK2, JAK3, JAZF1, JUN, KCNB2, KCP, KDR, KEAP1, KHDRBS1, KIF21B, KIR2DL3, KIT, KLF4, KLF6, KLRC4, KLRK1, KNG1, KPNA7, KRAS, KRT1, KRT15, KRT18, KRT19, KRT20, KRT7, KRT8, LACC1, LAMB1, LAMC2, LBR, LCK, LCN2, LEP, LEPR, LGALS1, LGALS2, LGALS3, LGALS4, LGALS9, LGR5, LIF, LIN54, LITAF, LMAN1, LMNA, LOX, LPL, LRBA, LRG1, LRP6, LRRC56, LRRK2, LSP1, LST1, LTA, LTB, LTF, LYRM4, LYST, MADCAM1, MAF, MAFK, MAGI2, MALT1, MAP2K1, MAP2K2, MAP3K7, MAPK1, MAPK14, MAPK3, MAPK8, MAPKAPK2, MASP2, MB, MBL2, MCC, MCL1, MDH2, MDK, MDM2, MECP2, MEFV, MET, MGAT5, MGMT, MICA, MICB, MIF, MKI67, MLH1, MLH3, MLN, MME, MMEL1, MMP1, MMP10, MMP12, MMP13, MMP14, MMP2, MMP26, MMP3, MMP7, MMP8, MMP9, MPL, MPO, MRC1, MRE11, MSH2, MSH5, MSH6, MSN, MST1, MST1R, MT-CO1, MT-ND1, MTHFD1, MTHFR, MTMR3, MTOR, MTR, MTRR, MTUS1, MTUS2, MUC1, MUC12, MUC16, MUC17, MUC19, MUC2, MUC22, MUC3A, MUC3B, MUC4, MUC5AC, MUC6, MUCL3, MUTYH, MVK, MXI1, MYB, MYC, MYD88, MYO1B, MYO9B, NAGLU, NAT1, NAT2, NBN, NCAM1, NCAPD2, NCF1, NCF4, NEU1, NF1, NFATC1, NFE2L2, NFKB1, NFKBIA, NFKBIL1, NFKBIZ, NGF, NKX2-3, NKX3-1, NLRC4, NLRP1, NLRP12, NLRP3, NLRP6, NOD1, NOD2, NOS1, NOS2, NOS3, NOTCH1, NOTCH4, NOX1, NQO1, NR1H2, NR1H4, NR1I2, NR3C1, NR5A2, NRAS, NRIP1, NRP1, NTHL1, NTRK1, NTS, NUP210, NXPE1, OCLN, ODC1, OLIG3, ORMDL3, OTUD3, OTULIN, P2RX3, PADI4, PALB2, PARD3, PARK7, PARP1, PBX2, PCNA, PDCD1, PDE4A, PDGFB, PDGFRA, PDGFRB, PDGFRL, PECAM1, PEPD, PFKFB4, PFKM, PGM3, PHB1, PI3, PI4KA, PIGR, PIK3CA, PIK3CB, PIK3CD, PIK3CG, PIK3R1, PIM3, PITX1, PKHD1, PKM, PLA2G2A, PLA2G2E, PLA2G4A, PLA2G7, PLAU, PLAUR, PLCG2, PLCH2, PLCL1, PLG, PMS1, PMS2, PNMT, POLA1, POLD1, POLE, POMC, PON1, POSTN, POU5F1, POU5F1B, PPARA, PPARG, PPIG, PPP1R14A, PPP2R1A, PPY, PRDM1, PRDX1, PRF1, PRG2, PRKCA, PRKCD, PRKCQ, PRKD1, PRKDC, PROCR, PROM1, PRPF8, PRRC2A, PRTN3, PRXL2B, PSMB8, PSMB9, PSMD4, PSORS1C1, PSTPIP1, PSTPIP2, PTCH1, PTEN, PTGDR2, PTGER2, PTGER3, PTGER4, PTGES, PTGS1, PTGS2, PTH, PTK2, PTPN11, PTPN12, PTPN2, PTPN22, PTPRC, PTPRJ, PTPRO, PTPRS, PTX3, PUS10, PYY, RAB27A, RAC1, RAD50, RAD51D, RAD54B, RAG1, RAG2, RARB, RARRES2, RASGRP1, RB1, RBFOX1, RBP4, RCL1, RDX, REG1A, REG3A, REG3G, REG4, REL, RELA, REN, RET, RETN, REV3L, RFX5, RHO, RHOA, RHOD, RIPK1, RIPK2, RMI1, RMI2, RNASE3, RNASEH2C, RNF186, RNF5, RORC, RRM2B, RTEL1, RUNX1, RUNX3, S100A12, S100A8, S100A9, S100B, S1PR1, SAA4, SAG, SATB2, SBNO2, SCT, SCYL1, SEC16A, SELE, SELL, SELP, SEMA4D, SERINC3, SERPINA1, SERPINA4, SERPINB1, SERPINC1, SERPINE1, SERPINF1, SERPINF2, SERPINH1, SETD2, SFRP2, SFTPD, SGK1, SGK2, SH2D1A, SHC1, SHH, SHMT2, SI, SIAE, SIRT1, SKIC2, SKIC3, SLAMF1, SLC11A1, SLC15A1, SLC15A4, SLC16A1, SLC17A5, SLC18A3, SLC19A1, SLC22A23, SLC22A4, SLC22A5, SLC26A3, SLC28A1, SLC28A2, SLC28A3, SLC29A1, SLC29A2, SLC29A3, SLC29A4, SLC2A4RG, SLC37A4, SLC40A1, SLC44A4, SLC6A14, SLC6A4, SLC9A3, SLC9A9, SMAD2, SMAD3, SMAD4, SMAD7, SMURF1, SNAI1, SNAPC4, SNX20, SOCS1, SOCS3, SOD1, SOD2, SOX5, SOX9, SPARC, SPP1, SRC, SRP54, SST, ST6GALNAC1, STAT1, STAT3, STAT4, STAT5A, STAT5B, STAT6, STING1, STK11, STMN3, STX11, STX1A, STX2, STXBP2, SULT1A1, SYK, SYP, TAC1, TACR1, TAGLN, TAP1, TAP2, TAPBP, TBX21, TBXT, TCERG1, TCF4, TCF7L2, TCN2, TEC, TEK, TEP1, TERT, TET2, TF, TFAP2A, TFDP1, TFF1, TFF2, TFF3, TFRC, TG, TGFA, TGFB1, TGFB3, TGFBR1, TGFBR2, TGM2, TH, THBD, THPO, TICAM1, TIMP1, TIMP2, TINCR, TJP1, TLR1, TLR2, TLR3, TLR4, TLR5, TLR6, TLR7, TLR8, TLR9, TMEFF2, TMEM201, TMEM238L, TMSB4X, TNF, TNFAIP3, TNFRSF10B, TNFRSF11B, TNFRSF14, TNFRSF18, TNFRSF1A, TNFRSF1B, TNFRSF25, TNFRSF4, TNFRSF6B, TNFRSF9, TNFSF10, TNFSF11, TNFSF12, TNFSF13B, TNFSF14, TNFSF15, TNFSF4, TNFSF8, TNIP1, TNPO3, TNXB, TOLLIP, TOR1A, TP53, TP63, TPI1, TPMT, TPPP, TRA, TRAF1, TRAF2, TRAF3IP2, TRAF6, TRB, TREM1, TREX1, TRIM21, TRIM39, TRPV1, TRPV4, TSLP, TTC33, TTC7A, TUG1, TWIST1, TXK, TXN, TXNIP, TYK2, TYMP, TYMS, TYR, UBA7, UBAC2, UBC, UBE2L3, UCN, UCN2, UGT1A1, UGT1A6, UHRF1, UNC13D, USP12, USP25, USP4, USP50, USP7, UTS2, VARS2, VASP, VCAM1, VCL, VDR, VEGFA, VIM, VIP, VIPR1, VTN, VWF, WAS, WASHC5, WASL, WDR1, WNT4, WRN, XBP1, XDH, XIAP, XRCC1, XRCC5, YAP1, YDJC, ZAP70, ZBTB46, ZEB1, ZFP90, ZGPAT, ZMIZ1, ZNF354A, ZNF365, ZPBP2

Column: 12672_2025_4343_MOESM1_ESM.xlsx-Tab_S1-Unnamed_5
Genes (378): ABCA1, ABCB1, ABCB11, ABCG1, ABCG5, ABCG8, ACAD9, ACADM, ACAT1, ACAT2, ACE, ACHE, ACP5, ACTN4, ADD1, ADIPOQ, ADM, ADRA2A, ADRB1, ADRB2, ADRB3, AFP, AGER, AGL, AGT, AGTR1, AGTR2, AGXT, AKR1B1, ALB, ALG1, ALMS1, ALPP, AMPD1, ANGPTL3, ANGPTL4, ANGPTL8, ANKFY1, ANLN, ANXA5, APC, APOA1, APOA2, APOA4, APOA5, APOB, APOC1, APOC2, APOC3, APOC4, APOE, APOL1, ARHGAP24, ARHGDIA, ATIC, AVIL, AXDND1, BBS1, BBS10, BBS2, BBS7, BCS1L, BSCL2, C3, C5AR2, CAT, CBS, CCL2, CCL5, CCR5, CD2AP, CD36, CD55, CD59, CD79A, CDH5, CDKN2B, CEP19, CEP290, CES1, CETP, CFH, CFHR1, CHIT1, CHKA, CKB, CKM, CKMT1B, CKMT2, CLASRP, CLCN5, CLU, COG2, COL4A3, COL4A4, COL4A5, COQ2, COQ8B, CP, CPT1A, CPT1B, CPT2, CRABP2, CRB2, CRP, CTNNB1, CTNS, CX3CR1, CXCL12, CYP27A1, CYP2D6, CYP3A4, CYP7A1, DAAM2, DCAF17, DEFA1, DGAT1, DGAT2, DGKE, DNM2, DOCK6, DOCK7, DPH3, DYNC2LI1, EDN1, EGF, EGFR, ELOVL5, EMP2, EPHX2, ESR1, ESR2, F2, F3, F5, F7, F9, FABP1, FABP12, FABP2, FABP4, FADS1, FADS3, FAH, FARS2, FAS, FASLG, FASN, FAT1, FBP1, FDFT1, FGA, FGB, FGF21, FGF23, FLT1, FN1, FOXRED1, G6PC1, G6PC2, G6PC3, G6PD, GAA, GAPVD1, GAS6, GBA1, GBE1, GCG, GCK, GCKR, GGA3, GGT1, GHR, GLA, GNB3, GPIHBP1, GPT, GYG1, GYG2, GYS1, GYS2, HDLBP, HMGA1, HMGCR, HMOX1, HP, HSPB1, IFNG, IFT172, IFT27, IFT74, IGF1, IGF2R, IGFBP3, IL10, IL1A, IL1B, IL2, IL6, ILF3, INF2, INS, INSR, IRS1, ITGA3, ITIH4, ITLN1, KANK2, KANK4, KIRREL1, KIRREL2, KL, KSR2, LAMA5, LAMB2, LCAT, LDLR, LDLRAP1, LEP, LEPR, LIPA, LIPC, LIPE, LIPG, LMF1, LMNA, LMNB2, LMX1B, LPA, LPGAT1, LPL, LPXN, LRP1, LRP6, MAGI2, MB, MGP, MME, MMP3, MMP9, MPO, MRPS22, MTHFR, MTR, MTRR, MTTP, MYLIP, MYO1E, MYO5A, NAMPT, NEK3, NNMT, NOC3L, NOS1AP, NOS3, NPC1L1, NPHP1, NPHS1, NPHS2, NR1H2, NR1H3, NR1H4, NUP107, NUP133, NUP160, NUP205, NUP37, NUP85, NUP93, OLR1, OTC, PAK5, PAX2, PC, PCDH15, PCSK9, PDIA2, PDSS2, PHKA1, PHKA2, PHKB, PHKG2, PIK3C2A, PLA2G7, PLAT, PLCE1, PLTP, PNLIP, PNPLA2, PON1, PON2, PPARA, PPARD, PPARG, PPARGC1A, PPP1R17, PRMT7, PTH, PTPRO, PYGB, PYGL, PYGM, RAB27A, RBP4, REN, RGS2, RPL36A-HNRNPH2, RUNX2, RXRA, RXRG, SCAP, SCARB1, SCD, SEL1L, SELE, SELP, SERPINC1, SERPINE1, SGPL1, SH2B1, SHBG, SLC17A5, SLC25A13, SLC34A2, SLC37A1, SLC37A3, SLC37A4, SLCO1B1, SLPI, SMARCA4, SMARCAL1, SMPD1, SOAT1, SOAT2, SOD1, SOD2, SORT1, SPATA31H1, SPP1, SQSTM1, SREBF1, SREBF2, ST3GAL4, STAP1, SULT1A3, SYNPO, TBC1D8B, TF, TFDP2, TFG, THBD, TIMD4, TIMP2, TJP1, TLR2, TLR4, TMEM70, TNF, TRIB1, TRIM21, TRPC6, TSFM, TTC21B, TTR, TXNIP, UCP1, USF1, USF2, VCAM1, VCP, VEGFA, VLDLR, VWF, WDR73, WT1, XDH, ZMPSTE24, ZPR1

Column: 12672_2025_4343_MOESM1_ESM.xlsx-Tab_S1-Unnamed_6
Genes (349): A1CF, ABCB1, ABCC1, ABCC4, ABCC8, ABCF1, ABCG2, ABL1, ADA, ADH1B, ADIPOQ, ADK, ADM, ADRB3, ADSL, AFG2B, AGL, AGRP, AGT, AKR1B1, ALB, ALDH16A1, ALDH2, ALPK1, AMPD1, AMPD3, ANK1, ANKH, ANO3, AOX1, APOA1, APOB, APOC3, APOE, APPL1, APRT, ASIP, ATG16L1, ATIC, ATM, B3GNT4, BAZ1B, BCAS3, BCR, BLK, C12orf43, C17orf78, CARD8, CARMIL1, CASQ1, CBS, CCL2, CCL3, CD14, CD160, CD40LG, CDC42BPG, CDK5RAP3, CEL, CFTR, CLCNKB, CLNK, CNTN5, COMT, CPT2, CRP, CSF1, CSF2, CSF3R, CST3, CST9L, CXCL16, CXCL8, CXCR1, CXCR2, CYP1A2, CYP2C19, CYP2C8, CYP2C9, CYP2D6, CYP2E1, CYP3A4, CYP4B1, DARS2, DDRGK1, DDX52, DGUOK, DNAJB11, DRD5, EGF, EN1, EPB42, EPO, F2, FABP1, FCGR3A, FFAR2, FGF5, FGFR2, FOXA2, FXYD2, G6PC1, G6PC2, G6PD, GAA, GBE1, GCG, GCK, GCKR, GDA, GGNBP2, GHRL, GLIS3, GPI, GPT, GYG1, GYG2, HFE, HGF, HLA-A, HLA-B, HLA-C, HLA-DRB1, HMGCR, HNF1A, HNF1B, HNF4A, HNF4G, HP, HPN, HPRT1, HRH2, IFNA2, IGF1R, IL10, IL12B, IL17A, IL17REL, IL18, IL1B, IL1R1, IL1RAPL2, IL23R, IL37, IL4, IL6, IL6R, IMPDH2, INHBC, INS, INSL6, INSR, JAK1, JAK2, JAZF1, KCNA3, KCNJ1, KCNJ11, KCNQ1, KIF12, KLF11, KTN1, LDHD, LDLR, LEP, LHX1, LIPC, LOC124900867, LPA, LPL, LPXN, LRP1, LRP2, LRP6, LTBP3, MAF, MAOA, MAP4K2, MC4R, MEFV, MEN1, MICA, MLKL, MLXIP, MLXIPL, MMP14, MMP2, MMP3, MPC1, MPL, MSMB, MUC1, MUSTN1, MYD88, MYH9, MYO9A, NEUROD1, NGF, NIPAL1, NIPSNAP2, NLRP1, NLRP3, NOD2, NPHP1, NPHP3, NPHP4, NPPB, NRBP1, NRXN2, NSMCE4A, NT5C3A, OIT3, OPRD1, OTULIN, OVOL1, P2RX7, PAAF1, PANK2, PANX1, PAX2, PAX4, PCBD1, PDGFRA, PDK2, PDX1, PDZK1, PFAS, PFKM, PIK3CG, PKD2, PKHD1, PKLR, PNP, POMC, PON1, POP1, PPARA, PPARG, PPARGC1A, PPAT, PRG4, PRKAG2, PRKG2, PRPS1, PRPS1L1, PRPS2, PRPSAP1, PRPSAP2, PRTFDC1, PSMD9, PTF1A, PTGIR, PTGS2, PTPN11, PTX3, PYCARD, PYGM, R3HDM2, RASGRP2, RELA, RELN, REN, RFX6, RNASEH2C, RREB1, S100A8, S100A9, SAA1, SAMHD1, SEC61A1, SF1, SFMBT1, SGCE, SGK1, SHLD2, SIRT1, SLC12A1, SLC12A3, SLC16A9, SLC17A1, SLC17A2, SLC17A3, SLC17A5, SLC22A11, SLC22A12, SLC22A13, SLC22A6, SLC22A7, SLC22A8, SLC28A2, SLC2A5, SLC2A6, SLC2A9, SLC37A4, SLC4A1, SLC5A4, SLC6A3, SOCS3, SPG21, SPP1, SPTA1, SPTB, SRC, SYK, SYNRG, TACR1, TBXAS1, TEC, TERT, TET2, TFAP2A, TFRC, TGFB1, TH, THAP1, TLR2, TLR4, TMEM171, TNF, TNFRSF1A, TNFSF11, TOR1A, TRAF1, TRIM46, TRPM2, TUB, TUBB1, UBA5, UBE2Q2, UFC1, UFL1, UFM1, UGT1A1, UGT1A10, UGT1A4, UGT1A6, UGT1A7, UGT1A8, UMOD, UMPS, UPB1, VDR, WDR1, WFS1, XDH, XPNPEP3, ZNF518B, ZNF724, ZNHIT3

Column: 12672_2025_4343_MOESM1_ESM.xlsx-Tab_S1-Unnamed_7
Genes (95): ACTA2, AGR2, ALDH1A1, AMER1, AREG, ATF2, AXIN2, BBC3, BCL10, BCL3, BIRC2, BLACAT1, BTG2, C10orf143, CACNA2D1, CASP10, CD24, CD46, CHD4, COL7A1, CTTN, CXCL3, CYLD, DAB2, DAPK1, DDR1, DPEP1, DPYD, ECM1, EHMT2, ENTR1, ETS2, EWSR1, FGF20, FKBP5, FLI1, FMNL2, FUT3, GALNT12, GUCY2C, HDGF, HOXA13, HPGD, HSPA6, IL11, IQANK1, ITGAE, KCNB2, KRT1, KRT20, LAMC2, LGALS4, LGALS9, MAP3K7, MAPKAPK2, MCC, MGAT5, MMP26, MTUS2, MUC2, MUC4, MUC6, MXI1, MYO1B, NKX3-1, NTHL1, PDGFRL, PHB1, PMS1, POU5F1B, PPP2R1A, PTGER2, PTPN12, RAD51D, RAD54B, REG4, REV3L, RMI1, SATB2, SGK2, SHMT2, SLC9A9, SOX5, SULT1A1, TAGLN, TCERG1, TEP1, TFDP1, TFF1, TFF2, TINCR, TMEM238L, TMSB4X, TRAF2, ZAP70

Column: 12672_2025_4343_MOESM1_ESM.xlsx-Tab_S1-Unnamed_8
Genes (341): ABCC3, ABCC5, ACACA, ACLY, ACTC1, ACVR1, ACVR1B, ACVR2A, ADAM10, ADAM12, ADAM9, ADIPOR1, ADNP, AHCY, AIFM1, AIM2, AKR1B10, ALCAM, ALDH1L1, ALDH9A1, ALK, ANXA2, APOD, ARNT, ARRB1, ATF3, ATG7, ATP2A2, AXL, AZGP1, BAD, BAK1, BCL2A1, BECN1, BID, BIN1, BMPR1A, BMPR2, BTC, CA9, CAMTA1, CASP2, CASP7, CAST, CAV2, CAVIN3, CCND2, CCND3, CD226, CD47, CDC25C, CDH13, CDK6, CEACAM3, CENPW, CGA, CGB3, CLOCK, COL11A1, COL18A1, COL4A2, CSNK2B, CTC1, CTNNA3, CXCR5, CYP11A1, DEAF1, DICER1, DUSP1, DVL2, EDNRA, EFNB2, EIF4A1, ELAC2, ENPP2, EPOR, ESRRA, ESRRB, ESRRG, ETV1, ETV5, ETV6, EXT2, EZR, FABP6, FANCA, FANCM, FAP, FBLN1, FBN1, FEN1, FGF3, FGF4, FGF8, FGFR4, FGL1, FLT3, FOLH1, FOSL2, FOXA1, FOXC1, FOXC2, FOXE1, FOXM1, FSCN1, FSTL1, FUS, FUT6, FUT8, FZD4, FZD6, GADD45A, GATA2, GH1, GHRHR, GLO1, GLUL, GNG3, GNRH1, GOT2, GPX3, GPX4, GRB10, GRM1, GRN, GSTM3, H3-3B, HABP2, HAS2, HELLS, HHIP, HK1, HK2, HOXB13, HSD17B1, HSD3B1, HSD3B2, HSPB2, HYOU1, IGF2BP1, IGF2BP2, IGF2BP3, IGFBP1, IGFBP2, IGFBP4, IGFBP5, IGFBP6, IGFBP7, IL1RN, IL32, INHBA, INPPL1, IRS2, IRS4, ITGA1, ITGAV, ITGB6, KITLG, KLC1, KLF10, KLF5, KLK3, KMT2C, KMT2D, LDHA, LHCGR, LIG1, LIG3, LIG4, LIMK1, LPAR3, LTBP1, LYVE1, MAP2K4, MAP3K1, MAP3K5, MAPK10, MAPT, MCAM, MCU, MDC1, MDM4, MED1, MFGE8, MMP11, MT2A, MTAP, MYLK, MYOD1, NANOG, NCOA1, NDUFC2, NEK2, NEK8, NFIB, NOTCH3, NR0B2, NR3C2, NR4A1, NRP2, NSD1, NSD2, NT5E, NTN1, NTRK3, NTSR1, NUDC, NUDT1, OCA2, OGG1, OSM, PALLD, PARP2, PAX3, PDGFA, PDK1, PDPK1, PEG10, PER1, PER2, PFKFB3, PFKP, PGF, PHGDH, PHLPP1, PIK3C3, PIK3R3, PIM1, PIWIL1, PML, PODXL, PPIA, PRC1, PRKAA1, PRKAA2, PRKAB1, PRKACB, PRKCE, PRKCG, PRKN, PROS1, PROX1, PRPF31, PSEN2, PTGES2, PTHLH, PTK2B, PTPN1, PTPN3, PTPN6, PTPRD, PTPRR, PXDN, PXDNL, QKI, RABL3, RAD52, RARG, RBPJ, RECK, RHEB, RNF6, ROBO1, ROCK1, ROR1, RXRB, S100A4, SASH1, SDC1, SDCCAG8, SDHA, SDHD, SELENOP, SEMA4A, SERPINB2, SETBP1, SETDB1, SEZ6L, SF3B2, SFRP4, SFRP5, SH2B3, SIRT3, SKP2, SLC16A4, SLC2A3, SLC2A4, SLC67A1, SLC7A6, SLIT2, SMAD1, SMAD6, SMC1A, SND1, SOX17, SOX4, SPHK1, SPON2, SPRY2, SSTR1, ST6GAL1, STARD13, STK33, STK4, TCF3, TCF7, TEX14, TGFBI, TGFBR3, THBS2, THY1, TIMP3, TKT, TNFRSF10A, TNFRSF10D, TNFRSF11A, TNFSF13, TPM1, TRAF3, TRIM28, TRIM37, TRPM8, TSC2, TTK, TTN, UCHL1, UGT1A9, UGT2B7, VDAC1, VEGFB, VEGFD, VTCN1, VWA2, WEE1, WNT5B, XRCC2, XRCC3, XRCC4, YWHAZ, ZMYND8, ZNRF3

Column: 12672_2025_4343_MOESM1_ESM.xlsx-Tab_S1-Unnamed_9
Genes (9): CRABP2, ITGA3, NNMT, PLCE1, SGPL1, SLC34A2, SMARCAL1, TFG, USF2

Column: 12672_2025_4343_MOESM1_ESM.xlsx-Tab_S1-Unnamed_10
Genes (112): ADH1C, ALDOB, ALOX12, ALOX15, ANGPT1, ANXA1, BCL2L11, BIRC3, BSG, BTK, CCL20, CCL21, CCL4, CCN1, CCN4, CCR2, CCR3, CD163, CEACAM5, CEACAM6, CFLAR, CLIC1, COL1A1, COL3A1, CRIPTO, CXCL1, CXCL2, CXCL5, CXCL9, CYP3A5, DES, DMBT1, E2F4, ELAVL1, FGF19, FOSL1, FUT2, GDF15, GPX1, GPX2, GREM1, H2AX, HERC2, HIPK2, HLA-DRA, HLA-E, HPSE, ICOS, IDO1, IL12A, IL16, IL24, IL33, IL7R, INS-IGF2, ISG15, ITGB4, KLF6, KRT19, KRT7, LGALS1, LGR5, LIF, LSP1, MCL1, MDK, MICB, MMP10, MMP12, MMP13, MMP7, MMP8, MSH5, MST1R, MTHFD1, MTUS1, MUC16, NAT1, NFATC1, NOTCH4, NOX1, NRP1, PIGR, PLAUR, POSTN, POU5F1, PRDX1, PSMB8, PSMB9, PTGER4, PTGES, REG1A, REG3A, RUNX3, S100B, SERPINF1, SFRP2, SLC16A1, SLC29A1, SPARC, TAP1, TAP2, TBXT, TLR5, TNFRSF6B, TRAF6, TRB, TWIST1, TYK2, TYR, UBC, UHRF1

Column: 12672_2025_4343_MOESM1_ESM.xlsx-Tab_S1-Unnamed_12
Genes (15): ABCA1, ACTN4, CEP290, CHKA, FABP4, FGA, FGF23, GAS6, GHR, KL, NAMPT, PPARD, PRMT7, SLPI, SREBF2

Column: 12672_2025_4343_MOESM1_ESM.xlsx-Tab_S1-Unnamed_13
Genes (7): ANGPTL4, CD59, CX3CR1, F5, MTRR, NR1H2, TXNIP

Column: 12672_2025_4343_MOESM1_ESM.xlsx-Tab_S1-Unnamed_14
Genes (6): ABCC4, BCAS3, BCR, PYCARD, UGT1A10, UMPS

Column: 12672_2025_4343_MOESM1_ESM.xlsx-Tab_S1-Unnamed_15
Genes (8): ADH1B, FOXA2, HNF1B, MAOA, PRPSAP1, SAA1, UGT1A7, UGT1A8

Column: 12672_2025_4343_MOESM1_ESM.xlsx-Tab_S1-Unnamed_18
Genes (7): CXCR1, IL12B, MAF, MICA, SGK1, SOCS3, TET2

Column: 12672_2025_4343_MOESM1_ESM.xlsx-Tab_S2-Unnamed_1; 12672_2025_4343_MOESM1_ESM.xlsx-Tab_S8-Table_S8_Correlation_between_immune_infiltration_in_CRC_and_differentially_expressed_genes
Genes (76): ABCC1, ADH1C, ADRB2, AHR, AKR1B1, AR, BAD, BBC3, BCL2, BCL2L11, CA2, CASP7, CASP8, CASP9, CCND1, CDK1, CDK2, CDK4, CDS1, CHEK1, COL1A1, CXCL10, CYP1A2, E2F1, E2F2, ELK1, ERBB3, ERG, FAS, FOS, FOSL2, GSK3B, GSR, GSTP1, HIF1A, HK2, HSF1, HSP90AA1, HSPA5, ICAM1, IFNG, IL1B, IL4, IL6, KDR, MAOA, MAPK14, MCL1, MDM2, MET, MPO, MYC, NCOA1, NCOA2, NFE2L2, NQO1, NR3C1, NR3C2, NUF2, PCNA, PLAU, PON1, PPARA, PPARD, PRKCB, PTGES, PTGS1, RAF1, RB1, SELE, SERPINE1, SPP1, SREBF1, TEP1, TIMP1, TOP2A

Column: 12672_2025_4343_MOESM1_ESM.xlsx-Tab_S2-Unnamed_2; 12672_2025_4343_MOESM1_ESM.xlsx-Tab_S9-Table_S9_Correlation_between_immune_infiltration_in_UC_and_differentially_expressed_genes
Genes (90): ABCG2, ACHE, ADH1C, AHR, ALOX5, BCL2, BCL2L11, BIRC5, CA2, CACNA2D1, CASP8, CAT, CAV1, CCL2, CCNA2, CD163, CDK2, CDK4, CLDN4, COL1A1, COL3A1, CTSD, CXCL10, CXCL2, CXCL8, CYP3A4, DPP4, DUOX2, EGFR, ERBB2, F3, FAS, FASN, GOT1, GSTM1, GSTP1, HIF1A, HSPA5, HSPB1, ICAM1, IFNG, IL1A, IL1B, IL6, IRF1, JUN, KDR, MAPK14, MAPK3, MAPK8, MDM2, MET, MMP1, MMP2, MMP3, MMP9, NAT1, NCF1, NFE2L2, NOS2, NR1I2, ODC1, PARP1, PCNA, PIK3CG, PLAU, PPARA, PPARG, PRKCD, PTGES, PTGS1, PTGS2, RELA, SELE, SERPINE1, SLC6A4, SOD1, SPP1, STAT1, STAT3, TEP1, THBD, TIMP1, TNF, TP53, TYR, UGT1A1, VCAM1, XDH, XIAP

Column: 12672_2025_4343_MOESM1_ESM.xlsx-Tab_S2-Unnamed_3
Genes (31): ADRA1B, APOB, BAX, CASP7, CCNB1, CDK4, CHEK1, CHEK2, CHUK, CXCL10, DMPK, EGF, ERBB3, FOSL2, GOT1, GSTM1, GSTM2, HK2, MAOA, MET, NAT1, NCOA1, NQO1, PARP1, PTGES, PTPN1, SOAT1, SPP1, TIMP1, TP53, VEGFA

Column: 12672_2025_4343_MOESM1_ESM.xlsx-Tab_S2-Unnamed_4; 12672_2025_4343_MOESM1_ESM.xlsx-Tab_S11-Table_S11_Correlation_between_immune_infiltration_in_HL_and_differentially_expressed_genes
Genes (8): ACAT1, ADRA2A, LDLR, PPARD, RUNX2, RXRA, SOAT1, XDH

Column: 12672_2025_4343_MOESM1_ESM.xlsx-Tab_S2-Unnamed_5; 12672_2025_4343_MOESM1_ESM.xlsx-Tab_S12-Table_S12_Correlation_between_immune_infiltration_in_GOUT_and_differentially_expressed_genes
Genes (9): CD40LG, CRP, CXCL8, IL10, IL1B, IL6, PPARA, PTGS2, TNF

Column: 12672_2025_4343_MOESM1_ESM.xlsx-Tab_S2-Unnamed_6
Genes (24): ADH1C, AHR, BCL2, BCL2L11, CA2, CASP8, CDK2, COL1A1, FAS, GSTP1, HIF1A, HSPA5, ICAM1, IFNG, KDR, MAPK14, MDM2, NFE2L2, PCNA, PLAU, PTGS1, SELE, SERPINE1, TEP1

Column: 12672_2025_4343_MOESM1_ESM.xlsx-Tab_S2-Unnamed_7
Genes (8): CASP7, CHEK1, ERBB3, FOSL2, HK2, MAOA, NCOA1, NQO1

Column: 12672_2025_4343_MOESM1_ESM.xlsx-Tab_S2-Unnamed_9
Genes (6): CDK4, CXCL10, MET, PTGES, SPP1, TIMP1

Column: 12672_2025_4343_MOESM1_ESM.xlsx-Tab_S3-Table_S3_Differentially_expressed_genes_of_CRC_obtained_from_the_GEO_database
Genes (77): ABCC1, ADH1C, ADRB2, AHR, AKR1B1, AR, BAD, BBC3, BCL2, BCL2L11, CA2, CASP7, CASP8, CASP9, CCND1, CDK1, CDK2, CDK4, CDS1, CHEK1, COL1A1, CXCL10, CYP1A2, E2F1, E2F2, ELK1, ERBB3, ERG, FAS, FOS, FOSL2, GSK3B, GSR, GSTP1, HIF1A, HK2, HSF1, HSP90AA1, HSPA5, ICAM1, ID1, IFNG, IL1B, IL4, IL6, KDR, MAOA, MAPK14, MCL1, MDM2, MET, MPO, MYC, NCOA1, NCOA2, NFE2L2, NQO1, NR3C1, NR3C2, NUF2, PCNA, PLAU, PON1, PPARA, PPARD, PRKCB, PTGES, PTGS1, RAF1, RB1, SELE, SERPINE1, SPP1, SREBF1, TEP1, TIMP1, TOP2A

Column: 12672_2025_4343_MOESM1_ESM.xlsx-Tab_S4-Table_S4_Differentially_expressed_genes_of_UC_obtained_from_the_GEO_database
Genes (91): ABCG2, ACHE, ADH1C, AHR, ALOX5, BCL2, BCL2L11, BIRC5, CA2, CACNA2D1, CASP8, CAT, CAV1, CCL2, CCNA2, CD163, CDK2, CDK4, CLDN4, COL1A1, COL3A1, CTSD, CXCL10, CXCL2, CXCL8, CYP3A4, DPP4, DUOX2, EGFR, ERBB2, F3, FAS, FASN, GOT1, GSTM1, GSTP1, HIF1A, HSPA5, HSPB1, ICAM1, ID1, IFNG, IL1A, IL1B, IL6, IRF1, JUN, KDR, MAPK14, MAPK3, MAPK8, MDM2, MET, MMP1, MMP2, MMP3, MMP9, NAT1, NCF1, NFE2L2, NOS2, NR1I2, ODC1, PARP1, PCNA, PIK3CG, PLAU, PPARA, PPARG, PRKCD, PTGES, PTGS1, PTGS2, RELA, SELE, SERPINE1, SLC6A4, SOD1, SPP1, STAT1, STAT3, TEP1, THBD, TIMP1, TNF, TP53, TYR, UGT1A1, VCAM1, XDH, XIAP

Column: 12672_2025_4343_MOESM1_ESM.xlsx-Tab_S5-Table_S5_Differentially_expressed_genes_of_DM_obtained_from_the_GEO_database
Genes (31): ADRA1B, APOB, BAX, CASP7, CCNB1, CDK4, CHEK1, CHEK2, CHUK, CXCL10, EGF, ERBB3, FOSL2, GOT1, GSTM1, GSTM2, HK2, ID1, MAOA, MET, NAT1, NCOA1, NQO1, PARP1, PTGES, PTPN1, SOAT1, SPP1, TIMP1, TP53, VEGFA

Column: 12672_2025_4343_MOESM1_ESM.xlsx-Tab_S6-Table_S6_Differentially_expressed_genes_of_HL_obtained_from_the_GEO_database
Genes (9): ACAT1, ADRA2A, ID1, LDLR, PPARD, RUNX2, RXRA, SOAT1, XDH

Column: 12672_2025_4343_MOESM1_ESM.xlsx-Tab_S7-Table_S7_Differentially_expressed_genes_of_GOUT_obtained_from_the_GEO_database
Genes (10): CD40LG, CRP, CXCL8, ID1, IL10, IL1B, IL6, PPARA, PTGS2, TNF

Column: 12672_2025_4343_MOESM1_ESM.xlsx-Tab_S10-Table_S10_Correlation_between_immune_infiltration_in_DM_and_differentially_expressed_genes
Genes (30): ADRA1B, APOB, BAX, CASP7, CCNB1, CDK4, CHEK1, CHEK2, CHUK, CXCL10, EGF, ERBB3, FOSL2, GOT1, GSTM1, GSTM2, HK2, MAOA, MET, NAT1, NCOA1, NQO1, PARP1, PTGES, PTPN1, SOAT1, SPP1, TIMP1, TP53, VEGFA

Column: 12672_2025_4343_MOESM1_ESM.xlsx-Tab_S14-Unnamed_1
Genes (9): COL1A1, ICAM1, IFNG, KDR, PCNA, PLAU, PTGS1, SELE, SERPINE1

Column: 12672_2025_4343_MOESM1_ESM.xlsx-Tab_S15-Unnamed_2
Genes (13): COL1A1, CXCL10, ICAM1, IFNG, IL6, KDR, PCNA, PLAU, PTGES, PTGS1, SELE, SERPINE1, SPP1

Column: 12672_2025_4343_MOESM1_ESM.xlsx-Tab_S16-Unnamed_1
Genes (9): COL1A1, ICAM1, IL6, KDR, PLAU, PTGES, SELE, SERPINE1, SPP1

Column: 12672_2025_4343_MOESM1_ESM.xlsx-Tab_S16-Unnamed_3
Genes (15): APC, BRAF, EGFR, EPCAM, JAK1, JAK2, KRAS, MLH1, MSH2, MSH6, NRAS, PIK3CA, PMS2, POLE, TP53

Column: 12672_2025_4343_MOESM1_ESM.xlsx-Tab_S17-Unnamed_3
Genes (8): COL1A1, ICAM1, IL6, KDR, PLAU, SELE, SERPINE1, SPP1

Column: 12672_2025_4343_MOESM1_ESM.xlsx-Tab_S18-Unnamed_1; 12672_2025_4343_MOESM1_ESM.xlsx-Tab_S20-Unnamed_1
Genes (7): COL1A1, ICAM1, IL6, KDR, PLAU, SELE, SERPINE1
